Gene lists read by software from the paper's tables and supplementary files (Rummagene). Names were converted to human gene symbols, whatever the organism studied; row order is not kept.

Genes (73): CPED1 IGFBP5 NEXN GPATCH8 DDX5 ADAM33 TMEM108 RGS6 CTNNAL1 NEDD4L MT-ND1 TNNC1 NISCH RBPMS NPPA SLCO3A1 HDAC7 MT-CO1 MGP CILP2 PDE4D EPB41 EDNRA TSC22D3 KLF9 CHD9 CHD6 SLC8A1 ARL4A HAMP FUS PODN MT-CO2 MT-ATP6 ZBTB20 CDH2 LMO7 MT-CO3 CLK1 HEG1 PHACTR1 RGS2 PLN RRAD MYL1 SOCS2 ART1 ANK2 SLC38A2 CCN2 SMAD7 ART3 CTSH MT-ND2 ARHGAP29 CEBPD BMP10 QKI TOB2 SEMA3A HMCN1 WDR3 CACNA1C SPTBN1 MAT2A MT-ND4 ARHGAP31 HOMER1 SNRNP70 CLEC2D ITM2B ERRFI1 AUTS2
Column: cir-145-606-s002.xlsx-ST6_snRNA-seq-Unnamed_1

Paper: PMC8860223
